Paper: PMC4112273
Gene lists read by software from the paper's tables and supplementary files (Rummagene). Names were converted to human gene symbols, whatever the organism studied; row order is not kept.

Column: jsrm-10-008.nxml--Target
Caption: Agents targeting immune-checkpointCTLA4PD1PDL1LAG3B7-H3B7-H4TIM3
Genes (6): CD274 CD276 CTLA4 HAVCR2 LAG3 VTCN1
